Paper: PMC4245773
Gene lists read by software from the paper's tables and supplementary files (Rummagene). Names were converted to human gene symbols, whatever the organism studied; row order is not kept.

Column: 13000_2014_Article_200.pdf-2-Target_expression; 13000_2014_Article_200.pdf-3-Target_expression
Genes (6): MMP9 SERPINE1 VEGFA CA9 CXCL8 MMP10

Column: 13000_2014_Article_200.nxml--Unnamed_1
Caption: inhibitor, catalyze the reversible hydration of carbon dioxide, lipoprotein metabolism and cell binding/signaling (Table **5**)  Annotated urine-based bladder cancer associated diagnosticIL8ANGVEGFAMMP9MMP10SERPINA1SERPINE1CA9APOESDC1
Genes (10): CXCL8 SDC1 VEGFA CA9 ANG APOE SERPINE1 MMP9 MMP10 SERPINA1
